Paper: PMC8419429
Gene lists read by software from the paper's tables and supplementary files (Rummagene). Names were converted to human gene symbols, whatever the organism studied; row order is not kept.

Column: fpls-12-705596.nxml--Abbr; fpls-12-705596.nxml--Trait
Caption: ANOVA tests showed that genotype had a significant effect on all measured traits (**Table 3**)  ANOVA test results and broad-sense heritabilities (H2) of phenotypic traits in a 201 genotype pedigreeTHMVDcMVDVFcVFVGIMVCNFBT
Genes (5): BTN1A1, MVD, NAMPT, NFASC, TH
